Paper: PMC12494788
Gene lists read by software from the paper's tables and supplementary files (Rummagene). Names were converted to human gene symbols, whatever the organism studied; row order is not kept.

Column: 41598_2025_17931_MOESM1_ESM.pdf-3-CHRM1
Genes (20): CHRM5 CTSL CTSB CMA1 CTSS CSNK1D CTSV CHRM3 CTSD CNR2 CHRM2 CTSF CHRM4 CHRNB4 CRHR1 CTSG CTSK CSF1R CSNK2B CLK4

Column: 41598_2025_17931_MOESM1_ESM.pdf-4-GPR17
Genes (11): HCAR2 GPR55 HDAC6 HDAC2 GPR35 GRIN1 HDAC4 GUSB HDAC3 HDAC10 GPR6

Column: 41598_2025_17931_MOESM1_ESM.pdf-5-HTR1B
Genes (19): KCNH2 HTR6 KLF5 KAT6A KIF11 KDM1A HTR2C LPAR6 LPAR1 LPAR2 HTR2B KCNA3 ITK HTR2A LPAR5 KCNK9 JUN LPAR4 LPAR3
